Paper: PMC9590400
Gene lists read by software from the paper's tables and supplementary files (Rummagene). Names were converted to human gene symbols, whatever the organism studied; row order is not kept.

Column: 12915_2022_1437_MOESM7_ESM.xlsx-Sheet1-Gene_names
Caption: 3 of the human SPAG5 gene. The specific verification reports refer to Additional file **7**  Additional file 7. Raw data for Table 1
Genes (212): CSE1L, SF3B3, CSPP1, LYZ, MCM2, NUP160, ANKHD1, TBL3, UBAP2, EPRS1, CCAR2, DHX15, PELP1, DVL3, SMC3, UGGT1, TTK, SSRP1, NUP155, VPS52, TANGO6, MOGS, TRIM28, SYCP1, CEP131, TBC1D2B, ELP1, SPECC1, FASN, COPA, CCNT2, OFD1, GIGYF1, HSP90AA1, TP53BP2, HNRNPU, HAUS6, CEP112, BICD2, AXDND1, EIF3A, ERBIN, ACLY, ATP5F1A, TJP1, CEPT1, TFIP11, NUP107, AMOTL1, MYBBP1A, GPATCH1, MCCC1, SF3B1, HNRNPUL1, ILF3, VPS51, UBAP2L, IPO4, JUP, SMC1A, TSC1, EFTUD2, ACACA, CLPX, DNAAF5, TNRC6B, STAT1, ATXN2L, PARP1, GARRE1, SACK1H, ADAR, BCAS3, CCHCR1, CGN, RANGAP1, PALLD, XRCC5, LUC7L3, ESAM, IPO9, SMARCAD1, SYT9, VCL, WASHC5, PIBF1, TNRC6C, CEP85L, IARS2, SEC63, OBI1, CLTC, ERN1, CENPE, MSH2, LTN1, MYH9, ENO1, UBA2, CEP85, COPB1, MCM3, IRS4, ALB, MYO6, KIF14, AMOT, CANX, DCD, IMMT, IPO5, EIF4G2, XRN1, CTNND1, PCM1, KPNB1, DCTN1, PSMD2, IQGAP1, XPO5, MGST1, FLG2, HSPA9, ZC3HAV1, NUP93, DHX9, TNPO1, KIF7, GTF2I, TUBGCP2, AP3D1, HGS, IPO7, DSG1, MRE11, HK1, SYNM, EIF3B, TJP2, CTTN, EDC4, EPB41L3, ANKRD18A, ATP2A2, CAMSAP3, NNT, COPB2, TRIM38, VARS1, EPB41L2, KIF5B, RRP1B, EMC1, NUP88, VPS18, FLII, RNF40, ESYT1, CASP8, NOL11, PSMD1, HSP90AB1, GIGYF2, FTSJ3, HDLBP, CC2D1A, OCRL, RBM27, SPAG5, GANAB, MPHOSPH9, COPS3, LARP1, NCKAP5L, GIT1, CPS1, SND1, UBA1, NCKAP1, EEF2, PCCA, UNC45A, EIF4ENIF1, PC, DSP, NPEPPS, REEP2, EPS15L1, DVL2, IPO8, CYLD, MYO1C, DIRAS2, FLNA, CAND1, SUPT16H, OAS3, NOP2, XRN2, KDM1A, MEIOC, HCFC1, LUZP1, DSC1, PRSS3, TMF1, TSR1, LARS1, MCM5, CEP135, LRPPRC, FAM135B
